Paper: PMC11252958
Gene lists read by software from the paper's tables and supplementary files (Rummagene). Names were converted to human gene symbols, whatever the organism studied; row order is not kept.

Column: main.nxml-Table_1-MCC
Genes (10): IL1B CRMP1 CES1 APP HSPA12A ABCA7 TF ABCG1 HMGCS1 COL6A3

Column: main.nxml-Table_1-MNC
Genes (10): RIMS3 APP S100A7 IL1B TF HTRA1 CRMP1 SH3GL3 COL6A3 TNNT1

Column: main.nxml-Table_1-Degree
Genes (10): APP HSPA12A IL1B TF CES1 ADAP2 HTRA1 WWOX TNNT1 GNA11

Column: mmc1.xlsx-Sheet1-gene_symbol
Genes (487): KPRP LCE2D FMNL2 KRT80 HMGCS1 BARX2 PGAP3 DLK2 ABCA12 SHMT1 DACT2 DDAH1 AVPI1 CYP27A1 FBXO6 COL16A1 ACP5 SERPINB7 ABCA7 LCE1B PLK2 APH1B TM4SF1 COL6A3 MYO5A FAM43A RCAN1 TUBB2A GFPT2 CFAP251 SCGB2A1 COL3A1 IGFL2 CCND1 INPP1 DUSP14 CCNE1 MAMDC2 OTX1 KCNMA1 DEFB103A PANX1 NIPAL4 HMOX1 H2BC5 CPE FBXL16 HES1 SLC5A1 ARSD KIF5B ID3 ANKRD54 TSPAN10 SLC16A9 PENK CYP4F3 ESPN CHCHD10 LGALSL ABCG4 PRSS2 CARD18 RNASE7 CCND2 NRIP1 ROR1 CYSLTR1 CSPG4 SPRR2G GPD1L MST1 QSOX1 FAM89A ITPRID2 SERPINE2 NPR2 COMP NSUN7 ACOT13 INPP4B IL38 RRAS2 RFX2 ARHGAP23 PACSIN3 TMEM45A KCNJ2 SLC47A1 SACK1B ANKRD20A1 E2F2 COL4A5 LY6G6C COX7A1 FEZ1 PSG7 LCE3A CDSN GUCY1A1 PAQR8 PMEPA1 FGFR3 PGD IGLL1 ACSBG1 DUSP6 IL34 PLA2G4D CUEDC1 ZNF462 FAM25C TNNT1 DOCK11 KLK10 ATP6V1C2 TPM1 TCEAL9 LCE1C REEP6 KCNMB4 FAR1 MTMR10 ERRFI1 KRT8 POLR3G NABP1 ZNF395 KRT10 SLC25A38 CLIC4 RPTN PDLIM7 LRRN2 SEC14L1 RPRML SF3B3 FAT1 PPOX DTX2 LCE3D FBN2 MLLT11 SLC39A2 MYO1B WNT4 FAAH CEMIP2 ACSS1 SPRR1B HIGD1A UNC93A SLC25A23 IL36B LRRC20 RPP25 FMO1 TTC39B LDOC1 RHCG UBASH3B LCE2C CYP11A1 EEF1A2 IDE MASP1 PCSK6 GSDME NUP50 LCE2A GPR108 ADGRL2 INA BTG3 ADARB1 SORBS2 ZNF589 BPIFC KLK8 UGT2B7 GRTP1 RAVER2 OPLAH SNTB1 APOE BNIP3 KRT4 CLDN7 CNTN1 GSTM4 MAPK6 S100A12 ACP6 CNTNAP2 DMKN BCL11A SPRR2B ARC STOX2 GJA1 MAP3K1 PRRX2 KRT31 NUPR1 CRISPLD2 APP FOXC1 SMO TLE2 MAOB S100P HLF ALOXE3 CEL EPB41L1 IL1B TBC1D9 ALAD KRT23 FAM174B FLG IFI27 OLFML2A SPINK6 SPINK9 RBM20 ARG1 SLC9A8 CDK10 MOCOS RGS20 TRAPPC6A PTGS1 SCNN1D XKRX ATP10B CLDN8 ATOSA SECTM1 LCE6A FLRT3 ASS1 CX3CL1 ALOX12B RDH12 TMEM109 CYP4F22 PDE4B AAK1 PSG3 HYAL1 KLK12 STING1 SPMIP8 SEMA3C IFI6 ISG20 CRAT SPIRE1 FAM25G CRMP1 GPR137B LUM LCE2B COL4A1 ADAD2 IL1R2 DYSF LGMN SLC1A4 PRSS23 TUBB3 BST2 SEZ6L2 UBR4 FLVCR2 SAMD5 CES1 NUCKS1 MTARC1 SFRP1 NFIX ANXA9 NFIA ASPRV1 CRTAC1 MAOA RIMS3 FETUB IGFBP3 MAPRE2 WNK4 SERPINB8 RBMS2 NHSL3 MACROD1 NOXA1 NHERF1 LCE3E MYB CTSL SLC39A6 ERP27 DSG1 SHISAL1 SLC31A2 HMGN5 SLC27A2 TNC ZNF296 KRT75 CIB2 DIS3L PLCXD1 PHGDH RALGPS1 SLC15A3 CA2 IRS1 BCKDHA IFNE THY1 PAK6 CAPN14 CYP2F1 PPP1R14C CD36 DLX5 WLS CDH11 PLEKHH3 MT1G DEGS2 TMEM119 PLEKHG6 FRAS1 PGF NRBF2 PLA2G4E CYP4F12 SLC6A4 RABL2B YBX2 OLFML2B SF1 THBS2 ASF1B GALNT18 ACSF2 CETN3 DEFB103B TF ARK2C HTRA1 PROCR KLK7 GNA11 PDGFRB DIPK1A RGMA ZDHHC11 AKR1B15 KRTCAP3 IL36RN ZNF248 HOMER3 GGH HS3ST1 PLEKHN1 BTC DCXR INCENP ESYT3 SLC24A3 IRF7 EPN2 ZNF613 COMTD1 LIMA1 CTXN1 CDH26 TRIOBP HEPH EML1 PLAUR PAFAH1B3 S100A7 COL15A1 SPINK7 KRT17 ETNK2 WFDC5 AMOT HSPA12A EPN3 DDR1 PI3 HAL BARD1 SYT15 SREBF1 KLK5 MECOM TTYH3 SPSB1 PXDN PHKA2 PSG4 SLC23A1 FAM167A PDCD4 TROAP ABCG1 CLDN23 BAMBI ID4 ITPRIPL2 ELOVL4 TGFBR3 CMTM4 TAGLN3 MAST4 CEMIP DYRK2 MCF2L UGDH IL36G ALDH3A2 CCL8 ZBTB42 BEX3 MTHFD1L CYP4X1 PNLIPRP3 CENPF GNRHR LOX KRT16 LIPG MUC21 H4C3 IGFBP7 MRPL2 SYTL4 PTHLH RYR1 COL1A2 CCDC146 SH3GL3 PPARGC1A TMPRSS2 SLC5A10 PTPRZ1 SLC15A1 COL5A2 DENND1A RFTN1 WWOX EXT1 CBFA2T2 SESN3 AKR1A1 ZSCAN18 GOLGA7B WFDC12 PRSS3 SCIN D2HGDH PTN ANXA8L1 EPHX2 NFIB B4GALT2 ADAP2 MECR ATP2C2 PLLP NAV3 PCOLCE MFAP5 ADAMTSL2 NFIC PATJ GRAP CYP3A5 CRYBG2 NKX2-3
